Gene lists read by software from the paper's tables and supplementary files (Rummagene). Names were converted to human gene symbols, whatever the organism studied; row order is not kept.

Genes (7): B2M, SMAD7, MMP9, ITGAV, TGFB1, TGFBR1, TGFBR2
Column: 13075_2023_3001_MOESM1_ESM.docx-0-Gene
Caption: healthy controls were seeded on flat-bottom 96-well plates at a density of 0.5 × **1**  Additional file 1: Table S1. Primer sequences ex vivo experiments. Table S2. Primary antibodies for western blot. Table S3. Secondary antibodies for western blot. Figure S1. mRNA expression of genes in the TGF-β signalling pathway in adherent monocytes treated with urate in vitro. PBMCs of healthy volunteers were isolated, adhered to a flat-bottom plated and cultured in medium supplemented with 10% HPS with dose-ranging concentrations of urate. mRNA was isolated after 24h and compared to control condition by Wilcoxon matched-pairs signed rank test. *p < 0.05, **p < 0.01. Figure S2. Urate does not increase TGF-β release of human monocytes. PBMCs were isolated from healthy volunteers and adherent monocytes were primed for 24 hours in RPMI supplemented with 10% human pool serum with or without urate. TGF-β was measured in the supernatant by ELISA (R&D standard). Figure S3. Urate does not affect TGF-β bioactivity. PBMCs were isolated from healthy volunteers and adherent monocytes were primed for 24 hours in RPMI supplemented with 10% human pool serum with or without urate. Supernatant was used in a CAGA12-luciferase bioassay

Paper: PMC9969669
